Gene lists read by software from the paper's tables and supplementary files (Rummagene). Names were converted to human gene symbols, whatever the organism studied; row order is not kept.

Genes (9): TP53, U2AF1, DNMT3A, PTPN11, SF3B1, NPM1, RUNX1, ASXL1, TET2
Column: cjh-39-05-431.nxml--基因
Caption: 2．基因突变与年龄及染色体核型的关系分析：本组病例中，50例患者年龄<60岁，23例患者年龄≥60岁，比较两组患者基因突变情况：<60岁组患者中有94.0%携带至少1个基因突变，≥60岁组患者占95.6%，两组中位突变数分别为2.6（0~8）个对2.2（0~7）个，差异无统计学意义（z=−1.536，P=0.647）；ASXL1突变在<60岁组中的检出率高于≥60岁组（P=0.015），TP53突变在≥60岁组患者中的检出率为26.1%，高于<60岁组患者的6.0%（P=0.024）（**表1**  常见基因在不同年龄组骨髓增生异常综合征患者的突变情况比较[例（%）]ASXL1RUNX1U2AF1TP53TET2RASPTPN11DNMT3ANPM1SF3B1

Paper: PMC7342906
